Paper: PMC9349282
Gene lists read by software from the paper's tables and supplementary files (Rummagene). Names were converted to human gene symbols, whatever the organism studied; row order is not kept.

Column: 41598_2022_Article_17189.nxml--Human
Caption: sensory neurons (chordotonal neurons) of the antennal sensory organ known as Johnston’s Organ (Fig. **1**)  Genes/proteins in this studyLC1p28ODA2ODA4DC2ODA10FAP59FAP57IFT140TLP1
Genes (8): ODAD1, IFT140, DNAH11, ODAD3, DNAL1, DNAH5, DNALI1, CCDC39

Column: 41598_2022_Article_17189.nxml--Chlamydomonas
Caption: sensory neurons (chordotonal neurons) of the antennal sensory organ known as Johnston’s Organ (Fig. **1**)  Genes/proteins in this studyLC1p28ODA2ODA4DC2ODA10FAP59FAP57IFT140TLP1
Genes (6): OSTC, ODAD3, DNAL1, IFT140, TEP1, CCDC39
